Paper: PMC6672010
Gene lists read by software from the paper's tables and supplementary files (Rummagene). Names were converted to human gene symbols, whatever the organism studied; row order is not kept.

Column: 41540_2019_105_MOESM4_ESM.xlsx-A-Unnamed_4
Caption: signatures for S1, S2, and S3 are shown in Supplementary Materials 2, 3, and **4**  Supplementary Material 4
Genes (19): HBD, AHSP, CA1, ISCA1, TMCC2, SLC22A4, NUDT4, RHCE, GYPA, GCLM, BPGM, GYPB, LMO2, AQP3, LRP10, ALAS2, XK, SNCA, MBOAT2

Column: 41540_2019_105_MOESM4_ESM.xlsx-D-Unnamed_1
Caption: signatures for S1, S2, and S3 are shown in Supplementary Materials 2, 3, and **4**  Supplementary Material 4
Genes (576): DDHD2, TP53I3, MS4A7, ANKRD36, PAQR8, CST7, GRINA, EVL, CLEC4D, NPAT, GOLGA8A, ZDHHC3, TSHZ1, YOD1, SMARCE1, SLC66A3, IL23A, UBASH3A, PEBP1, IL32, GIMAP6, ELANE, TBC1D8, CX3CR1, AIM2, NKTR, RPS15A, TCL1A, GZMK, AGFG1, CA1, DEFA4, CYFIP2, RTN1, PDCD10, ITM2A, MYCL, HP, GGT1, RASGRP1, SH3YL1, CD160, TGFBR3, GZMM, IRAK3, TNFAIP2, GPR183, INPP4B, GPR18, DAAM2, H2AC18, TBX21, ITGB7, NLRP1, CTSO, IARS1, RORA, TBC1D9, MYC, IMPDH2, CREBL2, DOCK10, S100A12, GATA3, ASPH, PPBP, PLAAT4, ADGRG3, PLSCR1, NFATC2, CCDC88C, HSPA8, TTC9, CCL4, KLHL2, FHIT, HPGD, ITGA4, PYHIN1, CDC25B, ZNF395, RNASE3, SBK1, MKNK1, UPP1, SERPINB1, CDK5RAP2, IDI1, EPHX2, TMT1B, KLRF1, FCRL6, DDAH2, SSBP2, CD8A, S100A8, FCER1A, ANXA3, PDE4B, LY9, ST6GAL1, ORM1, GPR160, MTSS1, MS4A4A, PTGER4, TIGD3, PIK3IP1, P2RY8, AHSP, ZC3H12D, XK, AQP3, ITK, PLEKHA1, RSAD1, AKAP11, CDKN2C, JADE2, NOP53, CCND2, ESYT2, COXFA4, TXK, MCEMP1, CD58, RPL15, PTPN4, CD81, THBS1, C3AR1, NFATC3, PRKACB, CD3E, AFF3, CD3D, HNRNPDL, WSB1, YME1L1, BIRC3, SAMD3, S100P, STAT4, CCR3, NUP93, PGD, CCR7, DHRS3, TCF7, SULF2, PFKFB2, LTF, SPTLC2, GPR141, MMP8, LBH, PVRIG, CNIH4, LILRA5, DNAAF9, PDGFC, PSIP1, PRKCQ, PRF1, UGCG, KCTD7, USP11, CD2, TRERF1, KLRB1, SEPTIN6, MXD3, WDR54, ZNF266, SMAD3, NOB1, CD74, SLC22A4, TNFAIP6, ITFG2, HLA-DMA, EEIG1, FBXL16, LIN7A, CD3G, ELP3, PEA15, SH2D1B, ARL4C, ADGRG1, MCTP2, SLC26A8, IMP3, MAGED1, GPR84, BCL11B, CHPT1, LPIN1, FBXO21, GIMAP1-GIMAP5, CYP1B1, CKAP4, GNLY, PPTC7, NUP205, FNDC3B, SEC62, NUP54, CEACAM1, P2RY10, ZDHHC19, CLEC1B, UBE2J1, GAS7, ANXA1, ALAS2, RUNX2, ZSCAN18, RAB32, ATP9A, CAMP, ST6GALNAC3, CARD6, BCL6, BACH2, HSPA9, NR1D2, CPA3, FAM43A, FCRL3, PSTPIP2, ATM, SEPTIN1, ACER3, PID1, ISCA1, NSUN7, CRISP3, DENND2D, KREMEN1, KIF1B, FCAR, TAGAP, CD177, LRG1, CLEC2B, LMNB1, MEF2C, ZNF529, KMT2A, RPL10A, RHOF, EMB, RPS6KA5, MYOM2, MTR, HNRNPA0, SNCA, LILRA6, ADAM9, ATP6V1C1, ATP2B1, ATP11B, ACSL1, ADA2, FKBP5, ABLIM1, ZNHIT6, CD27, ECHDC3, HLA-DOA, TMTC1, DDX24, FLT3LG, KDM2B, METTL9, SLPI, TRAT1, COX7B, NPM1, RETN, FGD4, SIPA1L2, PRKCH, CPEB4, MPEG1, AGAP4, CPVL, SYTL2, OXNAD1, PPP1R3B, CEACAM6, PTGDS, MORC2, RHCE, KLRG1, CD59, ID3, BCL2A1, ESYT1, MAF, SLC38A1, METAP1, CYB561, CXXC5, AGPAT5, URI1, DNMT1, MBOAT2, DKC1, IFI27, C12orf57, BLOC1S1, CEACAM8, SMPDL3A, GYPA, SAMSN1, S1PR5, STOM, TTC39C, TTC19, CD96, UBE2F, IL2RB, OLFM4, NUDT4, EXOSC4, GYPB, DNAAF5, HLA-DPB1, HLA-DRB4, UBE2I, TLR5, SRPK1, FOLR3, EOMES, DHRS13, RASA3, ALPL, TRIB2, PRORP, FAM162A, BCL9L, CACNA2D3, BIN1, PASK, ALDH1A1, DHRS9, SLC37A3, TGFBI, CARD16, LCN2, BMX, LCK, ETS1, PGLYRP1, NUCLEOLIN, CLEC10A, ENTPD7, MTARC1, TMEM109, BCL2, CD55, ARHGEF3, PDSS1, RFTN1, PHTF1, GLRX, CD47, DCTD, VNN1, PRR5L, TCN1, SPOCK2, IFIT1B, TRIM44, CD6, MMP9, CD5, TREML1, GCA, LRP10, ZAP70, MS4A1, MAP3K4, NLRC3, MYBL1, CBLB, SULT1B1, PAG1, HLA-DRA, CD244, SH2D1A, PTPRCAP, RPL22, CLIC3, DPP4, BPGM, NQO2, FNBP4, GZMB, MAD1L1, CLU, ATP5MJ, KCNA3, DRAM1, GYG1, HLA-DQB1, FLOT1, NAIP, CASP5, FGF13, PJA1, SDAD1, ZFP36L2, MGA, RGL4, NDUFB3, HBD, CBS, ZMYND11, SIAH2, APOLD1, BTN3A3, TRAF5, TRABD2A, CD163, GZMH, LFNG, LRRN3, RPS23, LPXN, NOLC1, BCL11A, LEF1, ITGA2B, ZNF573, SLFN5, HLA-DPA1, TBC1D4, TIAM1, LTB4R, IL18R1, FCGR1A, SH3GLB1, NCOR2, GSE1, ANKRD22, CR1, RNF125, ARL14EP, MAL, APOL3, ZNF146, SGK1, FCMR, AKAP19, ERAP2, KLRD1, SUN1, NMT2, HLA-DQA1, THEMIS, OPLAH, MATK, RTL6, SKAP1, B3GNT5, IPO11, IL1R2, FAM117B, PURA, GATA2, GADD45A, DACH1, SH2D2A, PARP1, BLNK, RNASE2, NIPAL3, LRPPRC, HLA-DRB1, FYN, NLRC4, COL17A1, CHI3L1, LEPROTL1, ARL4A, LDHB, CAMK2D, RUNX3, MAP2K6, CA4, CD247, DDX18, F5, PRSS23, FUT7, WDFY3, HSH2D, ZNF275, NELL2, TXN, ADM, HSPH1, PGS1, SIDT1, ZNF438, PPP1R16B, TTC3, SLC2A14, DYRK2, AHNAK, TNFRSF25, XCL1, RFX5, ARG1, NCBP2, PTCD3, SORT1, ATP8B2, SYNJ2BP, TARP, GALNT14, OLAH, MTRFR, LAT, HLA-DMB, TIGIT, FGFBP2, THEM4, IL7R, HMGB2, HNRNPA1, TESPA1, DYSF, G0S2, BANK1, ECI2, LY96, MAPK14, IL18RAP, TRMT13, AUTS2, ZBTB4, CDKN1C, ROPN1L, ITGAM, DENND11, RRP1B, BPI, ATIC, CLEC5A, PPP3CC, GRB10, STMN3, SLC11A1, HK3, IL1R1, ANKRD34B, ADA, FN3KRP, LGALS2, GLOD4, SIRPG, TDRD9, H2BC5, SOCS3, HVCN1, PRPS1, CD164, PFKFB3, CYSTM1, KLRC4-KLRK1, FBXO16, PCED1B

Column: 41540_2019_105_MOESM4_ESM.xlsx-E-Unnamed_1
Caption: signatures for S1, S2, and S3 are shown in Supplementary Materials 2, 3, and **4**  Supplementary Material 4
Genes (764): ID3, GADD45A, DGLUCY, PJA1, SLPI, DRAM1, CTSO, ADGRE1, CCL5, PLB1, SULT1B1, HIP1, MTSS1, PIK3IP1, RETN, HNRNPH1, C1QB, CD59, TBC1D4, MAP3K4, SYTL2, FBL, TSPO, DEFA1, TMCC2, ZFP36L2, ABLIM1, CPA3, CTSG, LY75, RNASEH2B, FOLR3, SRSF5, FCGR3A, ELANE, TGM2, PSTPIP2, ANXA3, NOL4L, PGLYRP1, RPS6KA5, NAP1L1, LDHB, FCGR1A, AKAP1, TGFBR3, UGCG, BLNK, TIGD3, CSF1R, ELP3, IFI27, HLA-DQB1, SEPTIN6, PDCD10, ADARB1, ZBTB40, TCN1, HPGD, SLC26A8, PADI4, INPP4B, HLA-DQA1, TOP2A, RASA3, CDC25B, FCAR, APOL3, CD55, ALDH1A1, DOCK9, ATP5MJ, CEACAM1, FKBP5, GZMH, GCLM, NCBP2, GIMAP4, ORM1, MYOM2, THEM4, DHRS3, LY9, GZMM, SOCS3, HSPA8, PAG1, TRAT1, YME1L1, SLC25A40, RNF182, CD5, CST3, CD3D, TAGAP, VPS13C, ZNF664, CRISP3, IL32, ABTB3, MAF, PARP1, MAGED1, THEMIS, MAPK14, IPO11, TRAF5, SAMD3, AZI2, CD8A, OXNAD1, SEC62, SAR1B, ATP2B1, PGD, ROPN1L, GOLGA8A, ADAM9, MGA, KLF5, CNIH4, VNN1, LRIG1, RUFY3, C12orf57, CACNA2D3, STAT4, ETS1, CORO2A, GSE1, ZMYND11, IL1R1, BPI, MTMR11, KCNMA1, PPP4R2, GATA2, RSAD1, CCND2, HLA-DRB1, SKAP1, MMP9, EVL, OLAH, EIF3L, CD247, LRG1, LRP10, BMX, RFX5, FNBP4, BPGM, EXOC6, PAQR8, FBXL16, NIPAL3, TTC9, KMT2A, UBE2F, PYHIN1, CREBL2, RGL4, HSPH1, NCOR2, MACIR, DENND2D, METAP1, G0S2, RTN1, CNOT7, TNIK, FKBP1A, TESPA1, CCR3, SORT1, SATB1, PFKFB2, RBX1, CBS, RAB32, RSL24D1, ANKRD36, S100P, FBXO21, GBA1, HP, FGD4, GATA3, ZDHHC19, GRB10, MS4A7, H2AC18, HMGN3, FUCA1, CARD16, ITGAM, SPOCK2, UBASH3A, SLC66A3, CLEC1B, CD8B, GNLY, CLEC2B, NUP93, ANAPC1, IFIT2, RABL2A, PCOLCE2, SH2D1B, SYNE2, ZC3H12D, SSR1, HLA-DPB1, GIMAP7, PTPN4, RPS23, NPM1, MMP8, CD24, PTER, S100A8, HNRNPDL, URI1, CHCHD7, HLA-DRA, FCRL6, DYRK2, FOXP1, KLRF1, FGFBP2, WFDC1, MME, RHOF, HGF, LGALS2, SRPK1, APOBEC3A, CHI3L1, HSPA9, XRRA1, CCR7, RNF125, CA1, ZNF438, RNASE2, EEIG1, CD96, ATP8B2, DHRS13, MAP2K6, CHST7, PHTF1, FAM43A, IKZF2, TRERF1, NQO2, P2RY8, NSUN7, OPLAH, GIMAP1-GIMAP5, LY96, LYSMD2, PECR, PRKACB, LYAR, IL18RAP, SGK1, AKAP11, IL23A, RRS1, TMT1B, SLAMF6, RPL10A, CBLB, COL17A1, NFATC2, RUNX3, BTN3A3, TRIB2, DDX18, SLFN5, PRSS23, DPYSL2, HMGB2, PCMT1, LGALS8, NLRP1, BATF, ZBTB38, LDLR, PRAG1, RPA1, BLOC1S1, GIMAP8, C3AR1, MDN1, RAB20, CA4, MCTP2, PDGFC, PRKCH, FAM162A, PVRIG, SYNJ2BP, CXXC5, MXD3, ZBTB4, CDKN2C, GPR141, IL18R1, PID1, GIMAP1, EIF4B, ANKRD34B, RPS15A, IDNK, ARL4C, FAM20A, CEACAM6, PFKFB3, ZNF146, CST7, CEACAM8, SBK1, RFTN1, CD6, ATP11B, FCMR, PCYOX1L, PPTC7, ISCA1, IMP3, CD164, LPIN1, ERLIN1, ZNHIT6, CD244, TXN, PCED1B, NUP205, ADA, SERPINB1, H2BC5, NIBAN3, DHRS9, MYC, LCN2, HSH2D, SH2D1A, CLIC3, S1PR1, WDR54, NUCLEOLIN, SAP30, AMPD2, LBH, CDADC1, TBX21, RHCE, NOP53, ALPL, ZNF573, ATIC, RNASE3, XCL1, ARL14EP, AFF3, ZAP70, KDM2B, WWP1, FCRL3, SH3YL1, KRT23, VSIG4, ESYT1, PPP3CC, SIT1, FN3KRP, ATM, SUN1, CD3E, MKNK1, METTL9, SLC2A14, KCTD7, HBD, HLA-DMB, TXK, JMJD6, TARP, MDFIC, AQP3, ZSCAN18, TRMT13, AHSP, PTCD3, PRPF19, STOM, LEF1, MS4A3, SDAD1, MORC2, DNAAF9, SLC51A, KLRB1, SLC38A1, APOBEC3B, MAFG, HNRNPR, GPR160, FGF13, COXFA4, NOLC1, ARRDC3, SH2B3, TPD52, NUDT4, GYPB, CHIT1, IMPDH2, CXCR5, FNDC3B, DUSP6, KCNA3, FUT7, FLOT1, TNFAIP6, ASPH, RTL6, PLAAT4, LILRA6, DCTD, DEFA4, CYFIP2, XK, UPP1, ITGB7, GPR183, UBE2I, CBX7, CD163, TNFAIP2, SIRPG, LFNG, ANXA1, KLRG1, IARS1, HLA-DOA, MAN1C1, PRR5L, APOLD1, ENTPD7, SRPRB, MIDEAS, KLF12, MS4A4A, MS4A1, CARD6, AUTS2, MBOAT2, TMTC1, ST6GAL1, TP53I3, PLEKHA1, SLC22A4, CCL4, NDUFB3, RORA, MPO, ICAM2, OSGEPL1, TAF4, TP53I11, CDK5RAP2, ARHGEF3, AGPAT5, FAM89A, MTRFR, RAB11FIP4, GAS7, F5, SMAD3, BCL2, MYBL1, BCL11A, TMCC1, S1PR5, ADGRG3, WSB1, CHPT1, BCL2A1, ATP9A, SMPDL3A, CD79B, TCERG1, CLEC5A, DNMT1, BCL9L, CD27, STMN3, NLRC4, EMB, EOMES, CD81, PPIL2, MYCL, NOL11, PPP1R16B, SPTLC2, RPL22, SMARCE1, GPR18, TDRD9, SLC11A1, ATP6V1C1, ITGA4, RAB27A, ACER3, RPL15, DPP4, S100A12, TNRC6C, CD86, AHNAK, ADA2, KREMEN1, STK39, PURA, YOD1, GRINA, LAT, GYG1, BIRC3, GPR84, GLIPR1, GBP5, HLA-DMA, MATK, CR1, ESYT2, PTGDS, FGL2, BIN1, CAMK1D, TTC3, ZNF275, KCNE1, NLRC3, TMEM109, AGAP4, RRP1B, ADM, PLSCR1, BCL11B, ITK, NR1D2, CFD, MAML2, DYSF, HLA-DPA1, WIPI1, CD2, FYN, UTRN, PNISR, GIMAP6, FAR2, TTC19, ARL4A, SIAH2, FHIT, TRIM44, RASGRP1, CAPG, ITPKC, RAB13, RUNX2, LTF, B3GNT5, ZNF395, PASK, PTGER4, ARHGEF18, SH2D2A, DENND11, DDX24, PRF1, LMNB1, ZDHHC3, TSPAN2, CD47, BCL6, LEPROTL1, TGFBI, TCL1A, CAMK2D, USP11, CDKN1C, HK3, ABCG1, BACH2, SAMSN1, MCEMP1, NFATC3, NOB1, HVCN1, HNRNPA0, LRRN3, IL1R2, TIAM1, ZNF529, MEF2C, ITGA2B, PIGX, SIPA1L2, GGH, NKTR, ERAP2, MMRN1, LIN7A, NAAA, SULF2, SLC7A6, PSIP1, CD58, CD177, VPREB3, ADGRE3, BTN3A2, MAL, GZMB, GYPA, PRKCQ, PCLAF, SSBP2, GGT1, ITGA7, DACH1, LPXN, PDE4B, NAIP, MPEG1, TIGIT, DOCK10, KLRD1, SF3A3, IL7R, EIF4A2, MTR, TNFRSF25, ATP8B4, IDI1, ST6GALNAC3, LTB, PDSS1, DKC1, CCDC88C, GLRX, ANKH, MRI1, ELAPOR1, KLRC4-KLRK1, COQ8A, GCA, LILRA5, AKAP19, JADE2, TBC1D8, CALHM2, UBE2Q2, COX7B, IRAK3, PRORP, NFATC2IP, SEPTIN1, N4BP2L1, AIM2, IER3, MPRIP, PRPS1, CUL1, HNRNPA1, ALAS2, CKAP4, CYP1B1, DNAAF5, XYLT1, CRIP1, PRUNE2, ANKRD22, KIF1B, DPEP2, LIMK2, WDFY3, TLR5, OSM, CPVL, FBXO30, TMEM167A, CLEC4D, TSHZ1, NELL2, BANK1, CD74, ITGA6, PTPRCAP, PEBP1, ISOC1, ECI2, TTC39C, KCNH2, ACSL1, CD3G, NMT2, PEA15, TBC1D9, TCF7, ALG13, LRPPRC, LMO2, OLFM4, GAL3ST4, DDAH2, ARG1, DDHD2, PILRA, MCUB, FLT3LG, ITFG2, THBS1, ZNF266, ADGRG1, EXOSC4, CD160, GALNT14, GZMK, IL2RB, LCK, DAAM2, POLR1B, SH3GLB1, NUP54, FAM117B, IFIT1B, PGS1, CLEC10A, CYSTM1, P2RY10, LTB4R, AGFG1, GLOD4, CCNA1, SNCA, SIDT1, CYB561, ECHDC3, TLCD4, TRABD2A, EPHX2, UBE2J1, MAD1L1, FCER1A, CX3CR1, ITM2A

Column: 41540_2019_105_MOESM2_ESM.xlsx-A-Unnamed_6
Caption: Therefore, subsequent analyses were performed using three datasets of sepsis secondary to pneumonia (S1, S**2**)  Supplementary Material 2
Genes (17): RAP1GAP, SELENBP1, SLC25A37, TENT5C, HBD, RBM5, H1-0, CA1, GYPA, EPB42, SPTA1, SLC6A8, RHCE, AHSP, TNS1, ALAS2, SLC4A1

Column: 41540_2019_105_MOESM2_ESM.xlsx-D-D7S_HALLMARK
Caption: Therefore, subsequent analyses were performed using three datasets of sepsis secondary to pneumonia (S1, S**2**)  Supplementary Material 2
Genes (15): SELENBP1, TNS1, CA1, AHSP, GYPA, RAP1GAP, RHCE, SLC6A8, SLC25A37, SLC4A1, EPB42, TENT5C, HBD, ALAS2, SPTA1

Column: 41540_2019_105_MOESM2_ESM.xlsx-F-Unnamed_1
Caption: Therefore, subsequent analyses were performed using three datasets of sepsis secondary to pneumonia (S1, S**2**)  Supplementary Material 2
Genes (248): RETN, IDS, THAP6, SLC4A1, TNFAIP6, NMNAT2, SLFN13, NECAB1, ELAPOR2, SSTR2, TLX3, ALOX15, TMTC1, TSLIG2, PGK1, GPR84, HPR, FAM20A, AMOT, ITPKB, GAREM1, C11orf65, ARFGAP1, OTUD3, CD109, PARD6G, RALY, LMO7, ELN, AMIGO1, HLA-DQA1, CALML5, SAXO6, NPAT, CD177, SLC39A14, L3MBTL1, ALDH1A1, TSPY2, DLGAP5, POTEG, HBG1, AXIN2, CCDC180, PYHIN1, SPNS1, FBXL17, PDIA2, PFKFB3, CNTN2, DOK7, GRID1, ZNF329, ZNF227, SLC25A37, PID1, CCL4, MMP25, PLEK2, CRYGB, UGT2B17, SASH1, ZNF624, C11orf96, EIF1AY, EREG, KIAA0586, DLG5, CR1L, JADE2, PTX3, PJVK, DZANK1, RNASE3, EDNRB, RRAD, ADAMTS2, THEM4, SATB2, WDR33, SPTBN4, RAB12, ZNF365, ABCC9, PRSS23, C3orf62, AQP9, ZKSCAN5, HBA1, EGR4, HBA2, SELENBP1, GYPA, SCGB1C1, HP, AMER1, EYA2, DGKE, FSCN1, NFXL1, CXCL3, EPB41L4A, STAC, CCL23, ASXL3, CCL20, DDX3Y, CA1, EIF4E, IREB2, EPHA10, EPHA4, PDE6A, MMP11, SH2D1B, ICAM1, KCNAB1, ANXA3, ITGA1, PADI1, CXCL2, F3, SNAI1, FZD5, ZCCHC18, TSPAN2, STRBP, DPP4, EPB42, RTTN, PDIK1L, PHLDA1, NCAM1, DDX43, ADM, RHCE, ATP5PB, GCKR, BRWD1, SULT1B1, CRY1, AHSP, ZNF449, CRYGD, ZNF180, KANSL2, BICD1, TF, ZNF484, GPT2, RPS4Y2, FEZ1, ZNF75A, BHMT2, IL1A, TPST1, IL1R2, GSR, PATZ1, CDK1, KCNJ2, ZNF564, MTERF1, ZNF507, LPAR5, PIP5K1A, PPARG, RFX3, ANLN, GFPT2, CCL3L3, GRB10, RNASE2, BAIAP3, TMT1B, S1PR5, CBR3, OLIG1, PRKD1, GATA3, LCN2, RBM5, LTF, CEP55, TRIM32, PDHA2, RAB3C, HLA-DQA2, DRC2, S100P, PADI2, CXCL1, DACH1, HBM, GAPDHS, PSD3, ARG1, NOS1AP, TANC2, ECM2, NCAPG, NEFL, RBAK, TET1, HBD, SPRY1, MIP, PCOLCE2, PPM1A, RUNDC1, SLC26A6, MYOM2, ZNF695, SUPT7L, FXR1, ZNF571, DRAM1, C1orf21, AKIP1, DHCR24, KLHL24, ZNF174, ALAS2, ABHD13, NAMPT, STAB1, SLCO4A1, MRPL50, ATF7IP, OSR2, SPIN4, PBX2, ZBTB26, SOD2, IL6, TAS2R1, DCAF12L1, RPS4Y1, MAP9, SYNM, RAB13, CAND2, CD160, LPAR6, RBP2, MS4A4A, THSD7A, PSIP1

Column: 41540_2019_105_MOESM2_ESM.xlsx-G-Unnamed_1
Caption: Therefore, subsequent analyses were performed using three datasets of sepsis secondary to pneumonia (S1, S**2**)  Supplementary Material 2
Genes (191): FCRL3, CXCL1, GTF3C4, HBA2, THBS1, PDHA2, MAPK6, SMCO3, MAFB, OLIG1, IL1RN, TSBP1, DLGAP5, CCL3L3, H1-0, RPS4Y1, RAB13, NCAPG, NAMPT, PARD6B, CENPU, FCER1A, PTX3, CCDC102B, FAM20A, TP53INP2, SEZ6L, H2AC11, ARL5B, TRIM32, VMO1, RNASE3, ATP5PB, RNASE1, SLC1A3, PSPH, CDK1, CSF3, PPP6R3, CFI, GRB10, ZNF404, MS4A4A, SNAI1, AHR, PLD1, CD1E, AMOT, ACSL1, LYRM7, CD160, CCL4, S100P, CXCL2, EIF4E, FSTL1, AKAP19, SERPINB9, SERPINB2, KCNAB1, ASAP2, SSTR2, PIP5K1A, HNMT, RNASE2, IFNLR1, RPS4Y2, TMEM64, PDE4B, ITGA1, RPGRIP1, F3, COXFA4L3, SLC39A14, OSR2, SLC39A8, ZDHHC11, ADGRA3, MMP19, ADM, AQP9, PAQR8, NFKBID, CD1C, BEND5, NFKBIZ, GPR84, DOK7, KCNJ2, TNNT1, REN, ELAPOR2, RASGEF1B, C11orf96, NLRP3, STAB1, IL1A, RAPGEF2, ACVR2A, CXCL3, SLCO4A1, LAMB3, TNFAIP3, TNIP3, CCL7, EIF1AY, KLRF1, HEY1, MEX3B, PPP1R15A, SH2D1B, CCL23, KLRC3, LIMK2, CCR6, CD44, ATP9A, PLEK, PHACTR1, KLF5, ZC3H12A, IKZF2, DOCK4, EREG, SPX, RRAD, ZNF823, SOD2, PDIK1L, ENKUR, SLC7A5, ETS2, ABHD10, RUNDC1, EHD1, IGFBP2, IL1B, DHCR24, STEAP4, RBP2, ICAM1, IER3, RABGEF1, RADX, RAB12, ZNF853, LDLR, TNFAIP6, RNF19B, PCBD2, ADAMTS1, CXCL8, CENPI, FGA, MMP25, PHLDA1, FRMD7, EGR4, PLA2G12A, SPIN4, DRAM1, CCRL2, CLIC4, HLA-DQA1, TNF, OTUD3, PPARG, CCL20, EDN1, RETN, BCL2A1, AKIP1, DDX3Y, ALDH1A1, C1QB, ZNF577, PFKFB3, EDNRB, PLAU, ANXA3, RNF144B, CDKN2B, SLC16A7, HAS2, LHFPL2, B3GNT5, TSPY2, IL6, CD83, CFAP52, SAMSN1

Column: 41540_2019_105_MOESM2_ESM.xlsx-H-Unnamed_1
Caption: Therefore, subsequent analyses were performed using three datasets of sepsis secondary to pneumonia (S1, S**2**)  Supplementary Material 2
Genes (184): CCL3L3, ADAR, GPX8, SHPRH, BRWD1, NHLH1, BLNK, ZNF329, EREG, GAPDHS, EIF1AY, PPM1A, ZMAT1, RBM22, NCAM1, ZNF404, DLGAP5, DEFA3, KRT2, CDKN2B, NRAP, DOK7, NEFL, PLEK2, KIFC1, PHLDA1, CITED4, ODF2L, ZNF853, TMEM229B, FAM20A, PTX3, TCF19, SLC14A1, CCL4, ERG, OLFM4, SPTA1, IL1B, GPT2, HBD, KCNJ2, PDIA2, PBX2, SLC4A1, CXCL3, SLC6A8, TGFB3, PPARG, IL17RB, TF, SLC6A12, SETX, CHI3L1, SCN7A, ALOX15, CFAP91, ZNF624, PGC, HBM, CDAN1, ANXA3, DLG5, NOL10, SELENBP1, ZNF449, DDX3Y, CD177, ZFYVE9, POTEG, RPS4Y1, GRB10, HLA-DQA1, CXCL1, ZNF174, THEM4, AQP1, STRBP, RALY, IL1A, CCL20, SSTR2, TENT5C, AMOT, ZNF564, PDP2, MIP, HBA2, ZNF613, RAB3C, ZPLD1, TRIM32, TAS2R1, IREB2, NECAB1, NECTIN3, NCAPG, FAT3, HBA1, SOD2, ELAPOR2, IGF2BP1, FBXO4, B4GAT1, NEU2, ZNF695, UGT2B17, S100P, GPR82, PCDHB14, C12orf42, AHSP, SATB2, DPPA3, CAMP, SPTBN4, CBLB, CCL23, CXADR, GYPA, DRAM1, LCN2, GLYAT, TNFAIP6, LAMA3, KIAA0586, TNF, CXCL2, RPS4Y2, CA1, SH2D1B, ALAS2, DHX40, ZCCHC18, ARG1, GJD4, ANO4, MMP3, TSPY2, TRIM9, UBE3C, EPB42, AXIN2, TEX14, TNS1, SLC25A37, GSG1L, GARNL3, CEMIP, HBG1, RHCE, ZC3H7B, FCRL3, ATP6V1G3, HP, TMTC1, MATN3, CYP26B1, PSIP1, OTUD4, FGG, AKR1B10, ZNF248, ZNF485, LCMT2, YOD1, RAP1GAP, POFUT1, SLC39A14, SLCO4A1, ASXL3, MARCHF3, LTF, ICAM1, FAM78B, CENPI, CR1L, GFPT2, RBP2, ARMCX2, ZRANB3, ZNF823, THSD7A, PABIR3

Column: 41540_2019_105_MOESM2_ESM.xlsx-I-Unnamed_1
Caption: Therefore, subsequent analyses were performed using three datasets of sepsis secondary to pneumonia (S1, S**2**)  Supplementary Material 2
Genes (111): SLC1A3, IGFBP2, SOD2, WASF3, DDX3Y, UGT2B17, FCRL3, VMO1, SLCO4A1, SULT1B1, GRB10, SELENBP1, HLA-DMB, PHLDA1, ZBTB33, WBP2NL, FEZ1, EIF1AY, RNASE1, PSPH, MMP19, CPE, ANXA3, ALAS2, DACH1, LPAR5, SLC39A14, EREG, DLGAP5, KCNAB1, ENKUR, TF, C1QTNF9B, OLFM1, CXCL2, MMP25, TEX55, DOK7, KLRF1, DRAM1, LRRC55, ZNF404, RBAK, AMPH, ZNF564, CCL3L3, FAM20A, HLA-DQA1, ADAMTS14, TPST1, HLA-DQA2, BAIAP3, BCL7A, BCL11A, EIF4E, ELAPOR2, NUDT11, CDCA2, ARG1, KCNJ2, PTX3, TNFAIP6, KIRREL3, RBP2, EPB42, RPS4Y2, IL1R2, EFHC2, HBA1, DAOA, FCER1A, ADGRA3, ZDHHC11, FCRLA, CENPI, CXCL1, EPAS1, PRKD1, CD160, HBA2, H2AC11, ARL14EP, CACNA2D3, F3, ALB, SLC4A1, OSR2, CCR6, NCAPG, SPRY1, PDE5A, RBMY1E, AFMID, GALNT14, PPARG, S100P, SH2D1B, SEZ6L, CCL20, CXCL3, CCL23, RPS4Y1, ADAR, PCDH9, HBD, EDNRB, RPGRIP1, KLRC3, CXCL8, RAB13, C1orf87

Column: 41540_2019_105_MOESM3_ESM.xlsx-A-Unnamed_8
Caption: analyses were performed using three datasets of sepsis secondary to pneumonia (S1, S2, and S**3**)  Supplementary Material 3
Genes (13): HBQ1, CA1, SLC22A4, HBD, E2F2, GYPE, OSBP2, RAP1GAP, TENT5C, XK, ALAS2, NFE2, AHSP

Column: 41540_2019_105_MOESM3_ESM.xlsx-H-Unnamed_1
Caption: analyses were performed using three datasets of sepsis secondary to pneumonia (S1, S2, and S**3**)  Supplementary Material 3
Genes (210): CDK5RAP2, EOMES, GPR68, BPI, PTMA, GZMK, CLIC3, RGL4, TXK, SULF2, YOD1, HPGD, UGCG, MYBPC3, AGTPBP1, IL18R1, DHRS9, MAZ, SPOCK2, CKAP4, ANKRD22, PRTN3, ZNF106, IL4R, OLAH, FOXN2, P2RY10, CEACAM8, CD96, NELL2, IFITM3, RETN, PCOLCE2, MSL3, SAMD3, CD74, HLA-DRA, DDIAS, CD3D, DEFA3, AIM2, ADCY3, CD247, FCMR, TDRD9, STXBP2, UPP1, RNASE2, ALDH1A1, LILRA6, PASK, TMT1B, H2BC5, HOPX, ALAS2, MMP8, PGS1, E2F2, CA1, KLHL3, IRAK3, CLC, ID3, BCAT1, KLHL2, DYSF, CD177, ZDHHC19, GZMA, COL17A1, HP, TCN1, GPR18, GZMB, S1PR5, FCGBP, CXCL8, KCNJ2, CCL5, PFKFB3, FCGR1A, RPLP1, BMX, LILRA5, SLC26A8, GZMH, TNFRSF25, RPL10A, CD2, FGF13, ANKRD34B, CRTAP, MAL, H2AC20, FLOT1, RPL14, FEM1C, DEFA4, CHI3L1, STMN3, LBH, CD8A, PVRIG, FCER1A, CX3CR1, IL2RB, CYP1B1, DACH1, ELANE, OPLAH, LMNB1, LY96, CCPG1, CPVL, ADGRG1, PID1, MCEMP1, SBK1, ARG1, ABCA1, SOCS3, IRF2BPL, GYG1, FGFBP2, BCL11B, CACNA2D3, CA4, FCRL3, ALPL, GIMAP7, RNASE3, GRB10, SLPI, KIF1B, HLA-DPA1, DDX60L, CEACAM1, OLFM4, ATP8B4, DDAH2, IL18RAP, OLFM1, PPP2R2B, STOM, PFKFB2, JAK2, PYHIN1, VNN1, GNLY, HK3, IL32, CCNA1, IL1R2, CLEC5A, DEFA1B, GRINA, CEACAM6, HLA-DRB4, KLRG1, DRAM1, LRG1, MMP9, TGFBR3, ADM, CCR1, GPR183, TMTC1, FOLR3, N4BP2L2, RUNX3, HDC, SMPDL3A, CTSG, LCN2, HLA-DQA1, LDHB, PRSS33, PGLYRP1, PPARG, KLRD1, LGALS2, ATP9A, RPL23, LEF1, PTGDR2, VPS9D1, LTF, ECI2, TLR5, HLA-DMB, SAMSN1, IL7R, CYSTM1, CD27, MPO, PRF1, SULT1B1, SKAP1, ANXA3, IFI27, CLEC4D, CD160, UBASH3A, CD6, CCR3, RFTN1, SLC51A, GADD45A, CST7, GPR84

Column: 41540_2019_105_MOESM3_ESM.xlsx-I-Unnamed_1; 41540_2019_105_MOESM3_ESM.xlsx-I-Unnamed_6
Caption: analyses were performed using three datasets of sepsis secondary to pneumonia (S1, S2, and S**3**)  Supplementary Material 3
Genes (254): CD8A, PFKFB3, LPAR6, CD247, HLA-DQA1, CD86, FCGBP, PROS1, SAMD3, DHRS9, CD3D, MACIR, SH2D1B, HLA-DMB, ANPEP, VNN1, PRSS33, H2BC5, CRTAP, FCER1A, P2RY10, HP, ALAS2, CD4, MATK, HOPX, HBQ1, OSBPL8, GZMA, ACP1, CXCL8, IL7R, TENT5C, GPR84, IL1R2, KCNJ2, CACNA2D3, MAN1C1, IL32, LY9, FEM1C, CAMP, CYP1B1, TGFBR3, FEZ1, MMP9, SRPK1, LILRA5, RTN4, IFITM1, TMEM119, CREB5, FHIP2A, RPL10A, JCHAIN, RPS23, KLHL3, CEACAM8, LBH, GZMK, IRAK3, NELL2, TPST1, NSG1, CA4, ECI2, PLEKHA1, GADD45A, ALPL, LMNB1, HLA-DRB3, SLPI, PRF1, TIMP1, CCR3, RPLP0, ADGRG1, BPI, LDHB, LEF1, PGD, ABCA1, SPOCK2, SEMA4A, HVCN1, PGS1, IFITM3, RPS4X, FLOT1, COL17A1, OLFM4, ARG1, NSMF, ANKRD34B, TARP, ZNF106, DCTD, IL4R, CNTNAP2, PCNX1, IL18R1, CD74, UGCG, EOMES, ADM, IL2RB, LCN2, CEACAM6, H2AC20, CDC20, TP53INP1, CRISPLD2, KIF1B, DEFA4, GRINA, NCALD, TNFRSF25, HLA-DPB1, KLRG1, IL18RAP, ID3, CEACAM1, PPP2R2B, FGFBP2, GZMH, CD5, GNLY, HPGD, S100P, SULT1B1, TMT1B, GPR68, UBASH3A, ATP9A, DUSP6, HLA-DPA1, IDO1, CD160, YOD1, IRF2BPL, CX3CR1, GPR183, CCR7, CHI3L1, CRIP2, PGLYRP1, WDR26, ATP8B4, KLHL2, CPVL, PTGDR, CDK5RAP2, OLAH, CAPZA2, DACH1, ARL4C, CLIC3, DEFA3, MAOA, CD177, MAL, MAZ, FOXN2, ELANE, RFTN1, SLC11A1, LGALS2, PTGDS, GIMAP7, ANXA3, MRPS21, H2AJ, CD2, TDRD9, GPR18, KLRD1, ITGA2B, N4BP2L2, BCL11B, IPO11, CKAP4, ERAP2, LILRA6, HLA-DRB4, ZDHHC19, BCAT1, S100A12, LY96, TXK, ECHDC3, TLR5, ZNF91, DEFA1, STMN3, DDAH2, PFKFB2, PTGDR2, OLFM1, LRG1, NCR3, PVRIG, PDLIM7, DYSF, GYG1, TGFBI, SKAP1, MSL3, MCEMP1, UPB1, HDC, DEFA1B, ORM1, HLA-DRA, OPLAH, SBK1, STOM, GZMB, UPP1, FYN, CCPG1, STXBP2, RETN, FCRL3, MYL9, GRB10, CCT6A, RPL22, RGL4, GPR162, ALDH1A1, S1PR5, CYSTM1, MYBPC3, DAAM2, CLC, CD6, FCMR, FOLR3, SIPA1L2, PID1, UBE2J1, H2AC18, MS4A7, H2BC12, H2AC19, ZNF831, PRKCH, PYHIN1, TAGAP, AIM2, RUNX3, PTMA, HK3, CD96

Column: 41540_2019_105_MOESM3_ESM.xlsx-J-Unnamed_1
Caption: analyses were performed using three datasets of sepsis secondary to pneumonia (S1, S2, and S**3**)  Supplementary Material 3
Genes (153): GZMB, CEACAM6, ADGRG1, GPR84, GRB10, BEX1, IRF2BPL, CA1, FCRL3, CD24, TGFBR3, GPR18, P2RY10, CD247, HLA-DPA1, DSC2, OLAH, S1PR5, TMT1B, GNLY, LCN2, IL32, FGFBP2, PRTN3, DACH1, GYG1, CD177, LRG1, IL18RAP, ID3, CYP1B1, IL1R2, UPP1, EOMES, GZMA, MCEMP1, BPI, CXCL8, CAMP, RUNX3, MYBPC3, CST7, H2BC12, CD2, LTF, OLR1, GIMAP7, HLA-DRB5, ARG1, SLPI, MAOA, CEACAM8, IPO11, IRAK3, SBK1, SLC26A8, FCMR, RETN, MMP8, ATP9A, PRF1, CD8A, ELANE, DEFA4, UGCG, CEACAM1, HLA-DQA1, TDRD9, HLA-DRA, MS4A3, ALAS2, CDK5RAP2, LILRA5, IFI27, HDC, GZMH, HK3, PROS1, PPP2R2B, AZU1, ITGA2B, COL17A1, DEFA3, RGL4, IL2RB, UQCRB, HOPX, KCNJ2, TNFRSF25, PGLYRP1, TLR5, CTSG, RAP1GAP, TXK, LGALS2, ZNF91, HBD, TCN1, FCGBP, RNASE2, MPO, GADD45A, PCLAF, ATP8B4, CD74, CACNA2D3, PFKFB3, VNN1, TENT5C, HP, LY96, DEFA1, KLRD1, CCR3, PCOLCE2, MMP9, YOD1, ALPL, UBASH3A, MAZ, DEFA1B, ANXA3, ZDHHC19, BCL11B, BCAT1, PRSS33, FCER1A, PID1, SKAP1, HLA-DRB4, SAMD3, PTGDR2, PYHIN1, ABCA1, AMPH, IFITM3, IL18R1, ANKRD34B, RNASE3, OLFM4, OPLAH, CLIC3, AHSP, GZMK, TMEM119, CHPT1, CD160, CA4, CCPG1, CX3CR1, CYSTM1, PTGDR, STOM

Column: 41540_2019_105_MOESM3_ESM.xlsx-K-Unnamed_1
Caption: analyses were performed using three datasets of sepsis secondary to pneumonia (S1, S2, and S**3**)  Supplementary Material 3
Genes (245): SLPI, ORM1, PLPP2, GPR18, HLA-DQA1, COL17A1, OLR1, CPVL, TDRD9, HK3, TMEM119, ZNF281, NRG1, RPLP0, HABP4, TLR5, KLHL2, HLA-DRA, IRAK3, GPR84, GYG1, CEACAM6, LGALS2, RGL4, FOXN2, ATP9A, DEFA1, OAS2, CLEC5A, CDC20, ALDH1A1, UPB1, RPS23, H2AC20, CAPZA2, RNASE2, CYP1B1, ABCA1, GZMK, CTSO, SLC26A8, HVCN1, PPARG, ELANE, H2BC12, GRINA, GZMA, HP, HOPX, LILRA5, LCN2, RPS4X, CERT1, LEF1, PCNX1, GIMAP7, HPGD, NFE2, AIM2, IPO11, CD160, LY96, TMSB4X, CYP2S1, PRTN3, UPP1, LDHB, IL18RAP, STOM, CAMP, AZU1, DCTD, ALPL, MCEMP1, RTN1, CST7, DHRS13, OLFM4, IL18R1, OPLAH, CEACAM8, PLEKHA1, CKAP4, FCER1A, CDK5RAP2, ARG1, CCNC, NELL2, ADCY3, TRMT11, GALNT14, CTSG, GNLY, IL1R2, PCOLCE2, RPL22, DHRS9, AGFG1, ANKRD22, MSL3, CLEC7A, IL4R, FEM1C, KLHL3, TNFRSF25, ADM, IFIT3, LRG1, DEFA1B, CD177, RAP1GAP, MAL, N4BP2L2, CD74, ANPEP, CYSTM1, RPL17, PTPN20, SCD, TCN1, BEX1, RNASE3, LMNB1, ATP8B4, SLC26A6, TIMP1, CCR3, DEFA3, MPO, VPS9D1, HBQ1, PRUNE2, SAMD3, PRSS33, TMT1B, DYSF, CD63, DACH1, PYHIN1, TMED10, FEZ1, STXBP2, KIF1B, KCNJ2, IL7R, ITGA2B, DEFA4, CXCL8, CCL4L2, UGCG, BPI, RPGRIP1, TXK, VNN1, GPR183, ZFP36L2, NGDN, RETN, DUSP6, KLRD1, ACP1, GIMAP2, IL2RB, SUN1, MMP8, UFM1, LRRC75B, MMP9, IRF2BPL, OSBPL8, SRPK1, GPR162, CRTAP, SIPA1L2, CSF1R, SEMA4A, PFKFB2, S100A12, MOCS2, FHIP2A, CX3CR1, TRAT1, HLA-DPA1, PDLIM7, PFKFB3, PID1, S1PR5, GRB10, ERAP2, OLFM1, OLAH, HLA-DRB3, IDO1, FLOT1, MS4A7, ADGRG1, MAZ, CD4, ANKRD34B, CD86, HLA-DMB, H2AJ, S100P, CCPG1, PTGDR2, CACNA2D3, GADD45A, LPAR6, PGD, HLA-DPB1, TAGAP, H2AC18, FOLR3, CEACAM1, PROS1, TENT5C, RFX5, CD8A, ATP5PB, IFITM3, CCT6A, LTF, STMN3, CD40LG, HLA-DRB4, ANXA3, NTN3, MRPS21, ZDHHC19, MYBPC3, CD247, PGLYRP1, FGFBP2, ANKRD33, EID2, CD24, DDAH2, UBASH3A, BCL11B, CA4, PADI4, PTGDR, MAOA, P2RY10, OGFRL1

Column: 41540_2019_105_MOESM3_ESM.xlsx-L-Unnamed_1
Caption: analyses were performed using three datasets of sepsis secondary to pneumonia (S1, S2, and S**3**)  Supplementary Material 3
Genes (164): GYG1, KRTAP19-6, IL18RAP, DEFA1, RAP1GAP, HDC, TLR5, RNASE2, EOMES, FCGBP, XK, TOP2A, HP, CEACAM8, VNN1, PRSS33, HK3, GADD45A, CXCL8, CD6, ITGA2B, CNTNAP2, PRKCH, HLA-DPA1, ANXA3, UPP1, CD247, CA4, GPR18, IL32, LGALS2, IRAK3, TACSTD2, SBK1, CAMP, UBASH3A, ADGRG1, ABCA1, PCLAF, JCHAIN, ABCA13, SLPI, TXK, ARG1, OLFM4, STOM, LCN2, CD2, SLC2A5, ZDHHC19, ALAS2, MACIR, LTF, TDRD9, FEZ1, CYP1B1, TPST1, GYPE, YOD1, RNASE3, MAL, ID3, IL18R1, FCER1A, TGFBR3, CCPG1, HBD, PCOLCE2, CEACAM6, IL1R2, BCL11B, GZMB, PROS1, BPI, ATP9A, S1PR5, ATP8B4, DAAM2, FGFBP2, DACH1, PGLYRP1, SAMD3, TP53INP1, CD24, IFI27, GZMA, OLR1, HLA-DRA, RGL4, IRF2BPL, PRF1, OLAH, CCR3, DEFA3, CACNA2D3, CD160, LY96, FCMR, BEX1, CD3D, WDR26, SKAP1, MPO, CX3CR1, GNLY, CDC20, CD8A, DEFA1B, MYL9, IL2RB, TENT5C, GZMK, FCRL3, KLRD1, MAOA, HOPX, ELANE, TNFRSF25, SAMD14, OSBP2, PTPN20, IFITM3, PYHIN1, HLA-DQA1, PRTN3, N4BP2L2, HBQ1, TCN1, PVRIG, KCNJ2, NCALD, GIMAP7, P2RY10, PPP2R2B, CD5, GRB10, CD74, CEACAM1, ANKRD34B, PTGDR2, RETN, AMPH, HLA-DRB4, MCEMP1, AHSP, CD177, DEFA4, AZU1, GZMH, HLA-DRB1, COL17A1, PFKFB3, HLA-DRB5, GPR68, CYSTM1, BCAT1, CDK5RAP2, CTSG, CLIC3, MMP8, MS4A3, MMP9, UGCG, CA1

Column: 41540_2019_105_MOESM3_ESM.xlsx-M-Unnamed_1
Caption: analyses were performed using three datasets of sepsis secondary to pneumonia (S1, S2, and S**3**)  Supplementary Material 3
Genes (173): IL1R2, RGS18, CSGALNACT1, CD4, AKR1C3, ECHDC3, CDK5RAP2, HOPX, CLEC1B, FHIP2A, CTSG, KLHL3, TXK, ADTRP, SLC26A8, TP53INP1, DHRS9, HLA-DQA1, OLFM4, CDKN1C, ABCA1, SIPA1L2, GRB10, LCN2, PID1, PMP22, GZMH, HLA-DRB4, CAMP, CACNA2D3, BPI, KLHL2, HLA-DPA1, BCAT1, GNLY, YOD1, UPP1, CHPT1, STOM, MSL3, ADGRG1, GP9, OLFM1, GZMB, SLC37A3, ABI3, KCNJ2, IL2RB, MTARC1, GPR162, CTSO, SBK1, CSF1R, HLA-DRA, ALPL, CA4, ANKRD9, GZMK, CCR3, S1PR5, GIMAP7, SLC29A1, MSL1, GZMA, TENT5C, CPA3, LGALS2, TNFRSF25, TREML1, PROS1, PRUNE2, FGFBP2, FCER1A, DAAM2, CREB5, AIM2, TDRD9, CYP4F22, SULT1B1, DEFA4, MMP9, HYCC2, IPO11, MYL9, NSUN7, AGFG1, CLEC4D, ITGA2B, OLAH, MAOA, ARG1, ARL4A, TPST1, AMPH, CD40LG, PFKFB3, CLC, CEACAM8, IL18R1, SAMSN1, HPGD, LY96, PGLYRP1, PRSS33, IL1R1, ZNF106, MYBPC3, SAMD14, FEZ1, CD83, SLC40A1, GATA2, SEPTIN5, MACIR, ELANE, IL18RAP, MCEMP1, DEFA3, GPR68, IDO1, ADORA3, P2RY10, CPD, TTYH2, PTGDR2, IFITM3, CCPG1, TGFBR3, PLOD2, IRF2BPL, PYHIN1, KLRD1, CRIP2, WDR26, IRAK3, LSMEM1, CEACAM6, S100P, OSBPL8, ANXA3, SAMD3, GYG1, CLIC3, CYP2S1, CX3CR1, CACNG6, TMEM119, ATP9A, DEFA1, TLR5, KRTAP19-6, SLC22A4, CYSTM1, UGCG, HDC, HBQ1, THYN1, COL17A1, CD74, LMNB1, BCL11B, CD160, DEFA1B, CD247, RPS23, PPP2R2B, FOLR3, CNTNAP2, PRF1, GADD45A, OPLAH, ID3, FLT3LG
